Paper: PMC11148538
Source: Rummagene, which extracts columns of genes from supplementary tables. Genes are given as human symbols even where the study used another organism, and not in the table's order.

Column: capr-23-0368_table_s12_suppst12.pdf-1-EIF5
Genes (65): ACTMAP AIRIM ANGPT2 ANKRD33B ATXN1 B4GALT3 BBC3 BCL2 BCL2L2 CD244 CD300E CD44 CDH5 CDKN2D CEBPG CHMP3 DKK3 DPF3 EGFR EIF5A2 EPHA7 ETS1 FRAT2 FUS GATA6 HBS1L HDGF HMGB1 HSPBP1 IKZF2 IKZF4 LIFR LSM4 MXD1 NACC1 NDC1 NEBL NUP37 OPA3 PCDHGB2 PFKM PIK3CD PLEKHA8 PMAIP1 PRMT2IP PTGES RUSF1 SIK2 SINHCAF SLC19A1 SLC7A6 SMAD2 SMC6 SMYD5 SPRY1 STC2 STOX2 SUV39H1 TAB1 TBC1D1 TET2 TFAM TRIT1 UNKL VCL
